Source: Rummagene, which extracts columns of genes from supplementary tables. Genes are given as human symbols even where the study used another organism, and not in the table's order.

Genes (11): CCL5, CXCL10, IL10, IL15, IL17A, IL1RN, IL2, IL6, IL7, IL9, VEGFA
Column: 12885_2015_Article_1659.nxml--Protein
Caption: genes, a 27-plex cytokine assay was carried on in the supernatants collected from glioma U25**1**  U251 secretome after treatment with pre-miR-93 or antagomiR-93PDGF-bbIL-1raIL-2IL-6IL-7IL-8IL-9IL-10IL-12IL-15IL-17FGFG-CSFGM-CSFIFN-γIP-10MCP-1(MCAF)MIP-1βRANTESTNF-αVEGF

Paper: PMC4598972
